Paper: PMC8395571
Gene lists read by software from the paper's tables and supplementary files (Rummagene). Names were converted to human gene symbols, whatever the organism studied; row order is not kept.

Column: peerj-09-11995-s001.docx-0-id
Caption: the Venn map (Fig. 3). Finally, 268 EC-related DEGs with high reliability were obtained (**Table S1**)  All 268 EC-related DEGs with high reliability  Click here for additional data file
Genes (263): TBX3 DENND2D BMERB1 GAPDH KRT8 JAM3 MT1F KRT18 TGFBR3 CEP55 FOXM1 MT1H LLGL2 CRIP1 PCLAF TCEAL2 ZWINT SNCA PGK1 ENDOG CDKN3 CCNB2 RRM2 IDH1 PLS1 NDC80 CDK5 DPP3 RAD51AP1 CENPU CLIC2 SLC25A15 CDO1 CCNA2 MUC1 TUBG1 CXCL12 S100A11 ARHGEF10 MAMLD1 ITPR3 SNRK KDELR3 ITPKB GHR SYT17 TRPC4 RACGAP1 TK1 CLDN5 LSR PSMD14 HMMR SYNE1 NDC1 CSDC2 ST8SIA1 RNF38 GPRASP1 CDC7 NUSAP1 TRIP13 CDIP1 ATP8B4 TPX2 FAM184A HOXD11 VSTM4 SNED1 CBX7 DHCR24 E2F8 ARID5B SVIL JCAD ASPM CKS2 SFN DTL NME1 APBB1 PKP3 RPS6KA2 NFE2L3 PCCB IRS2 GABBR1 TTK ZNF135 MAF ARL4C BLM PTTG1 BIRC5 UBE2S CCNB1 SLC39A4 MIF RAD54B EIPR1 ISG15 FZD5 PGD TRPM4 NEK2 EPCAM LRRC59 F2RL1 PDE8B DCHS1 APOBEC3B ENPP2 SPINT2 GMDS ST3GAL5 RBM47 AP1S1 MAGEL2 BACH2 CDC20 RUNX1T1 RPS6KA1 C1orf21 TMED3 FEN1 PEG3 BORA EPS8L2 KPNA2 CTSZ UBE2C NEDD4 MITF OLFML2A ESRP1 KIF15 CLIP3 HDAC5 PDS5B USP18 KIF23 CA11 ENPEP ORMDL2 GGH BAX TROAP PTPRR MAD2L1 BIK LGMN DLGAP5 CLDN7 HK2 DENND2B CDK1 SLC67A1 TSPYL5 TOP2A ACACB UCHL3 WNT2 PRR15L DCX TPD52 APEH CARMIL1 NCAM1 MELK NCALD BUB1B NMT2 BNC2 ESPL1 JPT1 PBK GSPT2 CKAP2 KIF14 PAQR4 PSD CENPF CIRBP KIF20A CHEK1 CDCP1 SPAG5 PGM5 PPP1R12A TJP3 MAGEH1 GFUS MAP7 MKI67 MPDU1 HOXD9 BCHE SDF2L1 EPB41L3 WWC1 GMNN LMNB1 CSTB KIF18A BHMT2 LMNB2 KDR SCD ANXA2 KIF4A VAMP8 RNF144A SHISAL1 CTSF TBL1X MXRA8 KLF11 MMP12 EHBP1 TMEM35A LAMA4 CBLC TYMS DBI STARD13 PRC1 GOT1 AURKA NCAPG ZFP2 CREB3L2 SLC25A10 CENPE TMOD1 FGF2 PCNA ANK2 RASIP1 ST14 OSR2 TACC3 SLC37A1 NAALAD2 PER3 HJURP NUDT11 SERINC1 HMBS KIF11 ENO1 SEC23B ARMCX1 LDHA DIP2C ECT2 TACC1 DENND2A GPI FYN MRPL13 SLC29A2 EFS PCK2

Column: peerj-09-11995-s002.docx-0-Symbol
Caption: Table 1 shows the information on the top 10 active compounds and their targets (**Table S2**)  All compounds in Astragalus membranaceus and the targets  Click here for additional data file
Genes (187): ADRA1B F7 THBD CASP3 MMP9 PRKCB RUNX1T1 GSTM2 MGAM MT-ND6 ERBB2 HAS2 MAOB POR HSPA5 AKT1 IFNGR1 ADH1C CCNB1 LYZL1 OPRM1 PON1 PARP1 BCL2 NOS3 SCN5A SOD1 DIO1 FOS PPARA ESR2 SULT1E1 ATP5F1B CHRM1 HSF1 CALM1 CYP1B1 CXCL11 ADRA1A ESR1 VCAM1 KDR HK2 RUNX2 MMP3 CAV1 HSD3B1 RELA CHRM5 CYP1A2 OLR1 TP63 NFKBIA VEGFA TNFSF15 NFE2L2 MET GJA1 TOP2A ADH1B HSPB1 IL2 AHSA1 CHUK DCAF5 RXRA CLDN4 GSTM1 ODC1 EGFR IKBKB PLAT IL1A NR1I3 PRSS1 HSP90AA1 ALOX5 CASP9 CCNA2 DPP4 CYP3A4 ICAM1 PRKCA PTGER3 ACP3 MAPK14 GRIA2 STAT1 EGF MMP1 DUOX2 BIRC5 ABCG2 PPARD HSD3B2 AKR1B1 ADRB2 PTGS1 IL6 CDKN1A NQO1 PSMD3 GSK3B NCOA2 SLC6A3 IL1B IGF2 MMP2 CHEK2 CCND1 E2F2 BAX PCOLCE CTSD E2F1 IL4 MAPK8 COL3A1 ADRB1 SLC6A4 KCNH2 F3 MPO AHR JUN ADRA1D PKIA CYP1A1 RASSF1 IL10RB OPRD1 HMOX1 HIF1A BCL2L1 TOP1 AR PPARG CDK2 RASA1 ACACA ACHE NPEPPS NCF1 COL1A1 INSRR CXCL10 PLAU ERBB3 RAF1 CHRM4 NR1I2 DRD1 RXRB SLC2A4 PPP3CA AKR1C3 HTR3A SLPI RB1 NCOA1 MYC IRF1 F2R CHEK1 CASP8 NOS2 GSTP1 CDK1 CD40LG SPP1 ELK1 SLC6A2 SELE CCL2 ADRA2C EIF6 GABRA1 SERPINE1 CHRM3 MAPK1 CXCL2 IGFBP3 CRP PTGS2 PGR PYGM CHRM2
